Paper: PMC8646114
Gene lists read by software from the paper's tables and supplementary files (Rummagene). Names were converted to human gene symbols, whatever the organism studied; row order is not kept.

Column: ijgm-14-9247.nxml--RFS
Caption: (P=0.308), and tumor size (P=0.068). Lastly, all 22 genes correlated with CD5L and SRD5A2 (**Table 4**)  Correlation Between CD5L and SRD5A2 Expression and Clinicopathologic FeaturesNOSRFSAgeStatus-OSStatus-RFSPRMSGenderHBVALTSizeMultiple nodularCirrhosisTNMstageBCLC stageCLIP stageAFPBBOX1ZG16ASPMACSM3CD5LLPACLEC1BPPRC1DNASE1L3NAT2RACGAP1RRM2CRHBPTOP2AGLYATSRD5A2FCN2SLC22A1LCATESR1GLS2GHR
Genes (40): APOF, ASPM, BBOX1, CAP2, CD5L, CDKN3, CLEC1B, CLEC4M, CRHBP, CXCL12, CXCL14, CYP26A1, CYP2B6, CYP39A1, DNASE1L3, DTL, ESR1, FCN2, FCN3, GBA3, GHR, GLS2, GLYAT, HAMP, HAO2, IGFBP3, KCNN2, KMO, LCAT, LPA, MT1M, PRC1, RACGAP1, RRM2, SLC22A1, SLCO1B3, SRD5A2, SRPX, TOP2A, ZG16

Column: ijgm-14-9247.nxml--Unnamed_6
Genes (26): ACSM3, ASPM, BBOX1, CD5L, CLEC1B, CRHBP, DNASE1L3, DTL, ESR1, FCN2, FCN3, GBA3, GHR, GLS2, GLYAT, HAO2, LCAT, LPA, NAT2, PRC1, RACGAP1, RRM2, SLC22A1, SRD5A2, TOP2A, ZG16

Column: ijgm-14-9247.nxml--Univariate
Genes (24): ACSM3, AFP, ASPM, BBOX1, CD5L, CLEC1B, CRHBP, DNASE1L3, ESR1, FCN2, GHR, GLS2, GLYAT, GPT, LCAT, LPA, NAT2, PRC1, RACGAP1, RRM2, SLC22A1, SRD5A2, TOP2A, ZG16

Column: ijgm-14-9247.nxml--Unnamed_0
Genes (26): ACSM3, AFP, ASPM, BBOX1, CD5L, CLEC1B, CRHBP, DNASE1L3, ESR1, FCN2, GATM, GHR, GLS2, GLYAT, GPT, LCAT, LPA, MID1, NAT2, PPRC1, RACGAP1, RRM2, SLC22A1, SRD5A2, TOP2A, ZG16
